Paper: PMC9274240
Gene lists read by software from the paper's tables and supplementary files (Rummagene). Names were converted to human gene symbols, whatever the organism studied; row order is not kept.

Column: Table_7.XLSX-Interaction_loss-Unnamed_10
Caption: Click here for additional data file
Genes (198): HDLBP, MYH3, PRKG1, RERE, FILIP1, RPS6KC1, RAB14, NSUN2, PPP3CA, KANK1, SPTB, NEB, PFKM, CAPN15, WWP1, TP63, RPL18A, RHOT2, SMS, ROCK2, ITPKC, BIN1, EIF2D, ADIPOR2, RILPL1, VTI1B, MLIP, TNS1, TRDN, DLG2, PALLD, TIMP3, TMCC1, MEF2C, RBM20, ZSCAN26, LYNX1, HGSNAT, KCNQ5, GLB1, MICAL2, CAD, RARS2, SDC4, GHR, RBM38, PFKFB3, ATOSA, CACNA2D1, IRS2, CHST12, MYO9B, CMYA5, QKI, ANKRD28, RHEB, NFRKB, DTNA, TUBB2A, HAPSTR1, SETD7, SGCD, TBCD, CTBP2, EEF1AKMT1, COL6A2, TEDC2, ALPK2, RABEPK, MYPN, WDFY2, ADAM19, RARS1, CNN1, ZBTB16, TRAK1, MSRB3, MAD1L1, TECR, UGGT1, RORA, EBF1, USP31, RPS6KA2, ADAM33, NFIA, FOXK1, INTS1, TXNL1, ECHDC3, PDK4, PDE7B, USP22, HOMER1, JPH2, SMURF1, CNKSR1, UPF1, PPP1R3A, ANO6, KBTBD12, STEAP3, FLNC, LAMA2, KCNN3, NEXN, SLC26A7, PON2, BCL2, MYH6, TRIM63, MYOT, TARBP1, PPM1L, COLGALT1, SORBS1, RAB11FIP3, THAP9, HS3ST5, PKM, PLCL2, PPP2R3A, TPM2, TRRAP, PRKN, ELAC2, GPNMB, MICU1, PPARGC1A, B3GALNT2, DCTN4, PDLIM3, DCAF8, MCU, NR3C2, ANKRD16, ACOT8, PRKCA, MYDGF, GADL1, TBX15, FKBP5, KLHL41, MITF, MYH2, PHLDB3, ZNF74, PRMT1, FNIP1, MYH8, XIRP2, NFIB, MBNL1, CYSTM1, GLUL, CDK5RAP1, RELCH, ATF3, CTNNA3, ACOX2, EYA4, HSPA12B, TPM1, ANGPTL4, SUN1, MRPS23, NEURL2, CATSPER4, MYO18B, ZFYVE26, TMEM233, DEPP1, DPF3, PI4KA, MFSD2B, LIMD1, SNTB1, CSRP1, SACM1L, TRPS1, NMT1, NAPEPLD, SPTBN1, MYOM1, ZDHHC14, ACTN2, ASB5, RIPOR2, SNX1, LARS2, STAT5A, ABHD12B, FRAS1, JPH1, MSI2, PARD3B, MRPS6, CELF2

Column: Table_5.XLSX-Sheet1-Unnamed_4
Caption: Click here for additional data file
Genes (5): TARDBP, NEMF, PTPRK, COPA, DNAJA4

Column: Table_4.XLSX-Sheet1-Unnamed_6
Caption: Click here for additional data file
Genes (2100): PECR, SMPD1, ARMCX3, GFRA1, DENND1B, STARD10, PAXBP1, ABRAXAS1, TUBGCP5, RETREG1, CRISPLD2, MSRB3, TMEM186, GFUS, ANAPC2, WDR48, COL5A1, CAVIN1, UNC93A, GAS7, ACSF2, COL4A1, FERRY3, FZD4, EDNRB, STARD7, ACER3, MYNN, RAB5A, CARS2, GTF2I, CYTH3, NT5C3B, EPAS1, VBP1, TIMP3, MBOAT7, UGGT1, KHK, PPP1R12B, ANKRD10, ZSCAN20, APBB1, KAT14, ZC3H13, ZNF622, CLEC14A, SWAP70, LMAN2L, CDC42BPA, DENND1A, RMND5A, DAPK2, ANKS4B, TLN1, COL6A2, RPS6KA2, PON2, HAPSTR1, KLHL38, TRIM72, PRRC2A, IRAK3, ANKS1A, GMEB2, ANGEL1, CCDC9, SLC39A11, P4HA3, GNB1, PACC1, TPM2, FAM184B, MAST2, NKTR, ODF2, RTCB, ZZEF1, NOC3L, MOCS2, USP10, PRSS33, MYH3, CDH13, SHISA2, TARDBP, PAF1, FN3K, MYH1, FREM1, CALCOCO2, ELAC2, SLC10A5, PLCD3, BAG6, ARB2A, UTRN, PADI2, MYH7, YWHAG, FOXK1, TUBGCP2, ADAMTS5, CLP1, CUL7, NACC2, DAB2IP, HSPH1, LRPPRC, PKNOX2, SMPD4, PFKP, NACC1, AGL, DHX32, NIPA2, CLCC1, FREM2, NEB, GON7, SLC38A7, TEX2, ARL6IP1, NMT1, UBE2Q1, ENG, CAT, PRKCI, MYH11, GPCPD1, UACA, JUP, ROCK2, ITPKC, GORASP1, DNAJA2, AARS2, TAF3, STAT5B, NRDE2, NID1, ZNF239, THSD4, AKAP13, WWP1, ZGPAT, SEMA6D, NTRK2, GOLGA5, RAD54L2, ZC3H7B, SLC7A1, CYB5R4, SETBP1, DOK4, PPP2R5A, HS6ST1, IFT20, PPP3CA, RRBP1, WFIKKN2, PTPRQ, RNASEL, LRP12, RPS9, MYOF, PCSK5, SYNE3, PI4KA, MITF, ZBTB40, MFN1, FANCM, TAF9, OGDH, ATP2B1, MBNL1, CELF2, CIAPIN1, DLG5, RIOK1, FBXO40, SCO1, ZNF792, MYPN, PIH1D1, TMEM131, ZNF638, UBR5, SYPL2, WDR37, ASCC2, KLHL9, MBTPS1, CYP4B1, KCTD12, ZPR1, CNOT1, MUL1, LMAN1, DDX47, STX8, AOPEP, SRRD, GATAD2A, ACOX2, INSR, SCARB1, ALDH3A2, POMT1, PCF11, TADA1, TANGO6, PDXK, BRCA1, PPP2R5D, ECSIT, TYK2, KCNN3, PPARGC1A, LPIN1, CDK19, PDLIM7, PUM1, DNAJB6, UCK2, ARL6IP5, PAM, EMILIN2, DGCR8, SMARCD2, CABIN1, TCAF1, TYW5, DCLK3, LSG1, RIPK2, TIE1, ADAM19, NR3C1, ARHGEF17, RNF34, RUNDC1, LAPTM5, STEAP3, IL27RA, HIP1R, SKIC2, PDIA4, PDHX, FRYL, HUWE1, TMTC1, NELL2, FAM13A, TLE3, CORO1C, BTBD8, ENOPH1, ERAP2, HECTD1, MEF2C, ATXN7L2, PARG, EWSR1, LIMD1, PSMD13, ACSL1, CRYZ, BLMH, GALK1, PHF20, PTGDR, CCT5, EML1, NAXE, JAM3, FASTKD2, MYL1, LAMA2, EYA4, RARA, LTN1, NAPEPLD, BMS1, CYFIP1, WDR46, MRPS28, TP53BP2, TEAD3, NFE2L2, XIRP2, GOT1, GARS1, PNP, ZFAND1, ITPRIP, NEDD4L, DPYSL2, GSTO1, TSPAN13, CAV1, SEPTIN6, NAXD, GGA3, TIMM22, ILDR2, PDE1A, POLDIP2, RGCC, SERINC3, CSF1R, POGK, TBK1, NXPE3, DAAM2, ZNF367, DOCK11, USP47, SLC29A1, CLK4, THYN1, MPV17L2, SUSD6, ARPP21, MYO18B, SLX4, TWNK, LVRN, ATP2A2, SNTB1, PTPN21, DOCK4, PIEZO1, CYB5R1, ABCE1, ARHGAP31, GAPVD1, MSN, ZXDC, SLC44A1, NFATC2IP, GPAM, ITGB1BP1, TFE3, SYN3, ARID4B, ACTA2, MYO9A, FARP1, DDX10, PARP4, POMGNT2, POLR3A, HSPB8, LUM, UBL7, FAM107A, DNLZ, AFDN, BAG1, ARHGEF12, ATP1A2, SNX8, EDC3, MRTFB, ERRFI1, ADCY9, ACVR2B, SHLD1, PTPRU, IDH2, GTPBP8, NR3C2, PPIL2, LIMS2, DUSP10, SLC8A3, BMP6, AGPAT2, QSOX1, AJUBA, LFNG, SULF2, BOD1L1, EMC10, CNOT12, NELFB, SLC18B1, NR1D2, AMZ2, LUC7L, FRAS1, ZNF175, FYRD1, TECPR2, LGR4, LIMK1, ABHD4, CPNE2, AFF4, SFMBT2, ZFAND5, PGM3, ALPK2, KTN1, MACF1, RPP30, KLF6, SPARCL1, ADGRG1, PPP2R3A, SNX1, MYOZ1, NCEH1, MAPKAPK3, SACM1L, CKAP5, SMARCA2, ZNF174, KDM2B, DHRS7B, CEP89, NUP98, SURF2, ANKRD46, NOL10, KLHL30, BRAT1, ACIN1, TBC1D4, PLA2R1, HEATR5A, PPP1R3A, RAPGEF2, PEAR1, DDX18, DDX27, ARFIP2, HMBOX1, EPN2, NUP153, BTBD9, THAP4, RCC1L, TOMM40, C2orf42, ANKRD12, LDB3, DUSP29, WDR47, REV3L, EXOC6B, KLHL20, MRPS18B, MICU1, AASS, VAPA, FIRRM, PDLIM3, CYTH1, SLC20A2, PTPRM, CHD1L, MYDGF, DDR1, ADPRS, FAM20C, KLF9, TNKS, TLN2, GPATCH1, PTTG1IP, TTYH3, LMTK2, CRELD2, SHMT2, ABCD3, MAD2L2, ARSG, UBE3B, SMARCA1, IPO9, GYS1, GALNT11, JADE2, MYBPC2, GAN, PRKCA, SCFD2, DHX8, COQ9, RRP1, KIAA0232, ABCA9, USHBP1, WDR91, FBXL20, DOT1L, CATSPER4, ERC1, GTF3C1, SYNM, LAMB2, CSNK1G2, MYH4, KMT2E, SYTL4, CACNA1S, NFS1, MSMO1, C1orf74, LIFR, BRD8, UCP3, CELF1, BICD2, MAU2, SERHL2, POLR2C, DPH3, P2RY2, RRP8, NAMPT, HOMER2, SEC22C, WDR6, CLPB, FAN1, APBA3, GADL1, MMRN2, CPEB4, TMOD1, KALRN, PDE7B, CNEP1R1, CREB3L2, GPR108, METTL6, PCIF1, ZNF407, NTPCR, DDX42, IGF1R, NBAS, GOT2, RAPGEF1, COL1A2, CFAP36, SND1, FOXO3, LMF1, CARMIL1, FPGS, SARS1, NSD3, NIF3L1, NR4A3, FGB, NFIB, RXRG, MOB1B, ATE1, ETNPPL, G3BP2, MKKS, AGO4, DISP1, ACOT8, RIOX2, PRRC2C, TGFB2, SEC14L1, STXBP2, MED13L, ZCCHC4, ALKBH8, RHEB, RAB14, FAM43A, HS3ST5, DHX37, PPP1R16A, CDK13, ACOT11, SNAPC5, NSUN2, TMEM233, ATL2, DGAT2, AKAP8, ETS2, LTBP2, PIK3CB, ATAT1, ARMC12, NFKBIL1, ECPAS, IDH1, PRPF6, LASP1, MSI2, PPARGC1B, ADAMTS20, ACTB, MRPL19, ATPSCKMT, RRP9, CTNNA3, FGGY, MRPL53, CTDP1, STAT5A, STAT2, ZDHHC7, RRP36, AMMECR1L, SLC35E4, KIF1B, DLGAP4, PLCL2, ENO3, QARS1, CTNNA1, ATXN7, GHR, TSHZ1, UTP6, MRPL18, ZNF471, PARD3B, COPS7A, AK1, RBFOX1, WDR5, EZH1, PALLD, ZNF667, MYO1D, TMEM131L, CCDC22, PLD2, CIB2, MRC2, ABHD17A, PTPN23, EXOC3, ANO6, GAB1, MFSD12, SPR, LAP3, TMCO1, PGM2, CYB5R2, IFNAR1, DST, SOCS5, ATOSA, GPAT4, EEA1, JADE1, PSMF1, FILIP1, GPNMB, TNIK, WHR1, EVI5L, ARHGAP10, GNG11, TNNI1, MED15, DVL3, EPG5, NUMA1, PRDM4, CAPN10, SLF2, PLIN2, ZBTB16, RYBP, PEX7, CRY1, DENND4C, SPTBN1, FN1, PLAAT1, ZHX3, MSRB1, SLCO3A1, NCSTN, NCOR1, CAPNS1, RPRD1A, SPG7, OAF, SEC23IP, LRRFIP2, RAF1, ANO10, TLE1, USP48, ASB5, GOLGA3, FAM168B, RNF135, ZNF18, CINP, NOM1, SPG11, TUBD1, STAC3, POFUT2, ABCA6, SSH2, TMEM150C, CILK1, SLC7A2, AKAP1, CIITA, EXOSC4, RPS3, GCN1, ALKBH1, HIVEP2, NDRG1, FBXO25, NBEAL1, CC2D1B, EEF1AKMT1, ALDH7A1, EFL1, JPH2, ZNF333, CLIC4, HPS4, ITIH5, FNIP1, UGP2, PDLIM5, NRAP, PPM1F, ITGA7, SLC25A15, PDE5A, GUCD1, ANAPC1, SNAPC4, THBS4, SIVA1, PIGO, MLYCD, RHOF, THUMPD2, MAP4K4, MAPRE3, CSNK1D, NSF, TGFBR3, PXDN, VTCN1, MAX, FBF1, GALNT7, COBL, WIPI2, PRDM2, MOCS1, NET1, AAGAB, KHDRBS1, GALNT2, PPM1L, DAZAP2, ACAD8, ELN, CEP192, MAPKAPK2, ASB18, POC5, TNRC6C, FAT1, KBTBD12, MKRN2, ITGB5, LYNX1, SYNJ1, KDELR2, TCTN1, API5, RICTOR, ZBTB44, DYNC2I2, MPRIP, PRKACB, PMS2, HLA-DMA, TCF25, LMCD1, HAUS5, RNF144A, GPT2, ARMC6, B3GALNT2, ADPRH, HOMER1, KIDINS220, EBF1, PGPEP1, SMOC2, YWHAE, CYGB, TTC38, GBGT1, TBX15, ZBED6, ELP1, NAGLU, NFATC1, ZNHIT6, SETD6, ERCC3, ADCY2, BIRC6, ITGA5, CAST, BPHL, KANK1, ARK2N, SBF2, PRP4K, SPPL3, SDC3, GJA1, JPH1, CNBP, KCTD5, MARF1, RAB28, EIF2AK1, DDOST, CREB5, NCK1, MRPL40, PCCB, BAG2, ZNF592, TMBIM6, ZBTB11, GMPR, ABCC5, MCM2, PDIA5, UQCRFS1, ACOX1, KMT2C, UPF1, ILRUN, BCL2L12, GUK1, SLC35A5, NFX1, NCOA2, MRPS35, RNF6, RYK, PEX1, CCDC66, PARVB, TUBGCP3, H2AC4, TINAGL1, ARHGEF11, C1orf35, STRAP, TMEM201, WDR77, FUOM, MYO18A, RAB11FIP2, COL15A1, FLNB, EAF1, APCDD1, TACC1, PGD, AP5S1, PSME4, NFE2L3, SSH1, PRPF38A, PKD1L3, MYL12A, SLC7A8, GRB10, DTNA, PPP1R37, SYNE2, RPL18A, CHMP7, ZCCHC14, ADIPOR2, PRPS1, MAP7D1, UBAC1, POLG, GLA, PDK4, SLC25A44, RNF13, RERE, VPS26B, USP7, PLXNB2, SLC71A1, RNF144B, DPP9, TIMM23, RHOBTB1, PTPN14, INTS1, EEPD1, MCM5, TULP4, ADAMTS1, DHRS7, AP2A1, RO60, TAF5L, HEATR1, POLR2D, MESD, CDC42, SEC31A, QTMAN, UMPS, ATP6V1E1, ITPKB, HMOX1, PTPRS, MIGA1, ERG, MIEF2, PCMTD2, HNRNPM, CTNNBL1, GSTZ1, KHSRP, ELK4, UBAC2, TMTC4, PMP22, KIAA0586, NEXN, RNF123, RNF150, DES, DMAP1, ATF3, PLA2G15, FBN1, RANBP3, FHIP2B, PTPRK, PFKM, HSPA13, TTC28, GALNT16, NSFL1C, MRPS22, DDX23, TPM1, SLBP, MRPS30, APEH, CCDC85A, ZNF3, ERCC1, CNOT3, TAP1, WDFY3, AHDC1, IP6K3, PTDSS2, MAPK13, RXRB, WDR45B, GPA33, AP1M1, TOP3B, NOC2L, USP13, CHN1, GET3, CHRNA1, AKAP9, PPA1, ANKRD27, CLEC16A, CNN2, GIT1, MYOM1, TFPT, TRIT1, THRAP3, STAB1, JAG1, ITGA6, TSC2, IKZF5, TMEM161A, ZC3H12C, RPA1, DNAJA3, FGL2, SMARCA4, XRCC5, MSRA, NSMCE2, ZDHHC14, RAD23B, ZNF34, FOXO1, TANC1, SEMA3F, GLB1, MAPRE2, TBC1D15, MFAP3, UBE2O, ADCY6, MSTO1, HNRNPDL, ADD1, PER2, PLIN1, ASCC1, TEDC2, DDX39B, IGF2R, BIN1, DUSP16, OTUD4, BRD2, CTNNB1, HTRA1, SETD7, ZNF574, OAT, CUL4A, BRD7, DNAJB5, MOGS, BAZ2B, GSN, KDM4B, LAMA4, NUP54, AEN, ANKRD11, EYA3, AGPAT5, SHARPIN, CSRNP1, SNAPC2, THRB, PTPRG, PLCD4, P4HB, TIMMDC1, VTI1B, MPDZ, CAMSAP2, FGFRL1, CPNE1, LENG1, TPGS2, AARS1, DHX16, SNED1, BTAF1, TUBA1B, FKBP5, DUSP28, CCNG1, FBXL17, TMEM260, ARRDC2, PHLDB2, RBM23, HOXD1, LENG9, TIMM29, ARHGAP29, RAB12, SLC26A7, AFG2B, SUPT7L, GTPBP4, ASXL2, MYH14, EFR3A, XPO4, MCU, COL6A1, WLS, CNOT4, SLX9, SOS1, DOCK1, ZFYVE26, BCL6, ADGRF5, CDC42EP1, USP9X, RSAD1, PRR16, MTERF4, MAN2A1, RAB3D, NFE2L1, IRS1, PSMD12, CSNK2A2, RRP7A, DDX55, SNAP47, LMOD3, RNASEH2B, CCDC69, SLC15A4, GRAMD4, ABHD12B, RBM5, TP53, VNN1, ANGPTL4, NUP58, CMYA5, UBALD1, DGKB, MRPL10, ART3, TPST2, SLC27A1, SORBS3, BTC, PPARD, PRPSAP1, SNRNP200, BACH2, PFKFB2, MCPH1, FAM89B, LSS, MAGT1, HSCB, DNAH11, IRAG1, NAB1, MAFK, CCT7, POPDC1, PHETA1, CCL16, EXOC2, SOX6, MTIF3, TRIM37, FARSB, ARVCF, UBB, MPP1, YIPF1, CHLSN, CPT2, DDX39A, NCOA7, DUSP23, GIGYF1, AGAP1, MLIP, BAZ1A, MAIP1, MRPS23, XPC, SMTNL1, RRM2B, SLC16A7, POLR3B, VCL, TECPR1, DLST, BRAP, ZNF287, SGSM3, TTC1, CAMK2A, SYMPK, MYO1C, DGCR2, ERMP1, ITGA2B, TECR, DYRK2, DDX31, ANKMY2, CCDC174, COL5A3, PRIM2, ZFAND6, SLC38A10, PHF8, CSRP1, IL13RA1, MAP2K6, SCAP, UBE2B, DERA, MAD1L1, TUBA8, MRAS, EPS15L1, CPED1, MIPEP, RPP25L, DIP2C, PVR, NAT10, PLAT, NOS3, CLDND1, MCM3, SLC25A34, MYOM3, F8, PEX26, ITPR3, ZNF304, KDM3B, ZNF703, SMAD3, ABRA, FBXO11, UBE2G1, ARL11, ENTREP1, CALR, OS9, HLCS, AFG3L2, DARS2, PRKN, H1-2, C1orf198, FITM2, TUBB2A, PDE4A, EEFSEC, MDN1, KDR, VARS1, COG3, TMEM177, TCF20, MYLK2, HCFC2, RIPOR2, BDH2, GBA1, SCLY, PICALM, ESRRB, TIMP2, UBE2H, UBN1, KIF26A, BTBD10, ALS2CL, HSP90B1, SETD3, ITM2C, VPS53, ANKRD28, PCDHGA4, DOCK10, SLC25A37, PES1, PMPCB, ABCF3, SLC25A42, RDH10, FBXL3, SERPINE1, GPR155, TNRC6A, JRK, MAPK9, CYBB, TNK2, SORBS1, ZNF584, ANAPC5, CCDC197, ORC4, MTSS1, KREMEN1, HDLBP, TPP2, PPP1R35, CHD9, MYLK, BCR, HAUS3, TTLL7, EIF4EBP1, ADGRL1, LENG8, ATP1B1, TBC1D2B, CAV3, MASP1, TP53I13, ATP9B, RFNG, TBL3, FAM222B, TRMT6, TRIM63, DPF3, AMN1, SH3PXD2A, YRDC, EP400, LATS2, MRPS9, ASCC3, NEURL1, PDE4DIP, CD36, KANSL2, USP8, UBAP2, DNAJA4, BLTP1, TBC1D16, CAMK2B, HIPK3, CEP104, TOR1AIP1, WDR81, TNS1, SH3BP4, USP25, NPRL2, DNAJB9, HSF1, PSIP1, ARID5B, MAP1A, TXLNB, PPHLN1, SAP130, FOSL2, CTSB, SYDE2, MTOR, ZSCAN26, SERGEF, VPS50, OGT, LLGL1, UCK1, LRRC47, LRIG1, ZNF784, PATJ, MTRF1L, EML6, TARBP1, IRF3, FZD6, SEMA7A, ABLIM2, XRCC1, PTPN9, SAMD4A, FECH, ATF6, DXO, FBXW11, FOXN3, SMYD1, NFIC, TNS3, ERN1, LARS2, MICAL2, SNX19, NFRKB, AMOTL1, PDE4B, MTCH2, COL4A2, WDR11, MAP3K3, CLASP1, CCNT2, TOPBP1, ROBO4, TTC23, ESYT2, SEMA4D, IQCE, AMOT, TCN2, F13A1, TPP1, MTIF2, RSPRY1, SMTN, PALM2AKAP2, MAK16, IYD, OR51E1, ACP5, PTPN2, SMYD4, SDC4, TRAK1, PAPOLA, FGD4, ABCC1, TP53BP1, RARS1, PFKFB4, TNRC18, ZNF180, PHOSPHO1, NISCH, DENND3, RHOBTB3, KANSL1, WDR3, TOE1, AMPD3, YIPF2, DYSF, ST6GALNAC2, MSANTD4, RAB40C, PPL, STRIP2, EEF2K, HIPK2, CYS1, MAPK12, ZNF507, CAVIN3, LRRC20, RNF40, DCAF6, CFLAR, STRN4, HSP90AB1, DPM3, ZFYVE1, AGBL1, WDFY1, CDK5RAP2, CAPN15, SYDE1, DOK7, AKT2, RAB3GAP2, IPPK, H2AC21, PKNOX1, RUSC2, ZSCAN29, COL12A1, ZNF74, UBR3, ABCB8, ANAPC16, MRI1, DOCK6, TM9SF4, IFTAP, ANXA6, RRH, MOB3B, RINT1, KLHL40, POMT2, EIF2D, SUCO, D2HGDH, PLCD1, MRPS31, TNC, FBXO32, TRPS1, AZIN1, MATN2, MYO9B, MORC2, RANBP9, CRY2, TIPIN, CEP85, IL10RB, LRRN2, AKIRIN2, FTSJ3, PXK, PDHA1, CARM1, YKT6, ZC3HC1, UNG, EFCAB7, USP28, ANKS3, PLXNA1, ZNF558, RRP12, PDZD2, ACVRL1, GYG1, INPPL1, PWP1, TNKS2, TBCD, DEPP1, CECR2, KCNQ5, FN3KRP, LCMT1, MED22, HPS1, SGO2, SLC4A4, GRAMD1A, WDR75, NUP88, XPNPEP1, SLC39A14, HDAC7, ANK1, ALKBH2, CTIF, CCSER2, FKBPL, ZNF786, HEXD, SHPRH, SLC2A4RG, SNX9, CLTA, SCYL3, ABHD13, SLK, CHST12, XPOT, MYLK3, ERAP1, ZNF35, ATIC, SAMM50, PARP11, KLHDC4, ORMDL3, IRF2BPL, IL17RA, FANCE, TBC1D17, PPP1R3B, PPFIBP2, PRPF40B, TARS1, TMEM47, PDE2A, FLOT1, YWHAH, SDCCAG8, PFKL, PHKA1, ESYT1, EIF2AK2, TSHZ2, IER2, FNDC3B, INVS, MDH2, RPN1, KLHL23, NUP214, NOTCH4, CNN1, ASB6, HNRNPR, MLXIP, TNFRSF21, TNNT2, SLC25A28, STAT3, LMBR1L, TUBA1C, MYH6, LMBRD1, FASTKD3, HDDC2, FKBP9, RPS6KA3, PBX1, CACNA2D1, CNNM4, C1S, ATG2B, KCNQ4, ERBB4, PRRC1, RILP, HSPA12B, ZNF572, DNAJC2, BCL2, TIMP4, PSD3, ATP13A1, TFDP1, SERINC2, TRRAP, SCUBE2, GPX2, ZNF326, PHLDB3, PPP1R3F, ASNS, AOX1, MXI1, CYSTM1, FBLN1, RNF149, MBD1, HPS3, PINK1, PBX2, USP31, MYO10, TAX1BP3, BUD13, LINGO1, RET, NAA25, ASB2, MARK1, TTI2, BRWD1, FHOD3, WDR18, PLOD3, EHMT2, ATG14, H6PD, PRKAR2A, C1D, VWA8, EGFLAM, FBXO9, HNRNPH1, PRMT1, PLCB1, MYOT, HSD17B7, RAD51C, SORBS2, UXS1, GEM, VMA12, ZNF628, EOGT, SFPQ, GPC1, ZNF133, XRCC6, GOSR1, LARGE1, SH3BP5, GASK1B, PRKCSH, MYH2, RABEPK, INTS10, CA3, CAD, SIK3, IFT38, STX10, TXNRD1, RPL19, SIN3B, MAP3K14, LONRF3, HSPA12A, SLC9D1, STK40, ACTN2, RHOT2, SEPTIN9, GORAB, THAP3, LRCH4, LUC7L3, PRX, MYBPC1, ADAM33, CMSS1, ARFGEF3, FAM53B, TRAM2, SMC6, PXDC1, ZMIZ2, CORO1A, PRKAB1, FBH1, PPT2, CLTB, ADAM9, CCNL1, CPM, ZNFX1, PICK1, CFDP1, VWF, CLTC, CDC14A, RARS2, MRTFA, SCAPER, ZNF532, HTRA2, RGS1, JAK2, PYGL, PSAP, MIDEAS, CHURC1, EIF2AK3, IPO7, TJP1, HACL2, SPOCK2, MRPS5, CHFR, NF2, HIP1, PDCL3, ADCK1, GLG1, ACOX3, CSPG4, FBXO42, OBI1, APOD, COX17, SURF1, ANKRD16, STT3B, RHOJ, DEK, SLMAP, DCAF7, ATP6V0B, SPATA7, MTMR4, ARHGEF10L, GALNT15, YBX3, CD163, TFRC, CACNG6, RIGI, VARS2, FXR1, ABI3BP, DCTN4, SMG5, CNKSR1, WDFY2, FHIP1B, CLUH, HIVEP1, SMURF1, RELCH, GLE1, RHBDD2, RAB11FIP3, DHX29, OBSL1, STK17A, LZTS2, NDUFS3, SORL1, PKM, TTYH1, AP3M2, RDH13, PDCD11, CENPC, ARHGEF3, HGSNAT, EMC2, WDR1, FAM234B, ZNF687, TSSK1B, ARAP1, ZBTB21, DNMT1, IRS2, SLC1A3, PTGIS, LAMC1, GLIS3, IKBKB, C2CD3, MOB3A, SUN1, WDR7, PIGT, MTFP1, NOTCH3, AP1B1, POLR1A, RDX, USP2, ELOA, POLR1E, NT5M, ZKSCAN5, CXCL12, YAP1, ECHDC3, ATP5F1A, MTRF1, MARK3, SMS, GLUL, ABCA1, REEP5, COQ8A, CDK5RAP1, U2SURP, QKI, PRKG1, EXOC7, TRAPPC9, NADK, FHIP2A, CDC42EP4, ATRN, RORA, OTUD7B, COLGALT2, PIGQ, ALS2, PRRC2B, DNAJC11, ATP1A1, GAB2, LNX2, ZFP64, FBXO31, CAPRIN2, XPO6, MRPS6, USP22, SULF1, MISP3, PRKCQ, ABR, PLEKHM2, ZKSCAN1, RBM20, SLC12A4, FLRT2, ERGIC1, TXNL1, SNIP1, SURF6, PLIN5, GALNT10, SPTB, FHL1, TASOR, NHLRC3, SHROOM3, ZNF451, NUDCD3, PLD3, C2CD2, SERPINF1, RPL3L, TGFBRAP1, AKAP11, TRIP12, GLYCTK, DAGLB, NEURL2, VASN, FAT4, FAM8A1, SLC12A7, RILPL1, PLIN4, MYH8, TRAF2, RPS6KC1, TRIM3, XPO5, NOS1, DCAF8, WDR76, GHDC, UBA6, PLEKHM3, RBM38, BRD3, ZNF862, IFT74, NLE1, TEFM, SEC24A, COL14A1, PPP1R3C, ALKBH3, SLC10A1, ZNF292, KNOP1, ULK4, ABCC3, NFIA, CCNG2, WDR33, PITRM1, CILP, GRN, PLAA, B3GALT6, PRXL2A, USP19, SHC1, TMCC1, DLG2, THAP9, SGCD, MTHFR, CSTF3, MBNL2, TAF4B, RIF1, GTF2H4, MGRN1, TRAPPC8, ATRIP, CRYBG3, SRP72, ADSS1, BRMS1L, TNFSF18, FSD2, FARS2, DHTKD1, RBMX, KLHL41, ABLIM1, ANK3, KIF21A, UTP25, SLC41A1, TP63, FLNC, ARHGAP35, PLXNC1, GTF2H3, GTF3C4, EIF3B, XDH, POLR2L, BRPF1, WASF3, SUCLG1, HDAC4, RNF20, PIK3R4, ZBTB20, LBR, DCTN2, FYCO1, ATF6B, BABAM2, CACNG1, NOPCHAP1, RAC1, HYAL1, TSLIG3B, GNAQ, DPP7, HELZ, APP, TNFRSF1A, ATXN1, BAG3, RGS5, COLGALT1, MCM3AP, MUS81, TELO2, CTBP2, NECTIN3, CEP295, ABCF1, FAR1, JAG2, LIMCH1, AGO2, IK, DIPK1A, CAMSAP1, RCAN2, SNAP29, ACACB, RBMS2, LMO7, TRDN, A2M, PACS2, ABT1, DENND2A, CNRIP1, TCF12, TEX264, PFKFB3, ZBTB48, CC2D1A, FBLN2, H2BC10, UQCRC1, KLHL29, ADGRD1, PYURF, ZNF462, MVB12B, PIAS2, RCHY1, EVL, HBS1L, CRNKL1, RPS5, ZNF518B, WNT11, MACROH2A1, TRAP1, SEC16A, SETX, PPP1R10, PHB2, EEF2, PLEC, DCAF13, MMS19, LIPT2, WASF2, PCMT1, IWS1, ABHD2, PRPF31, PDE8A, ELAC1, EMP2, RAB31, ALG11, TOGARAM1, PPP2R5C, ABL1, CBFA2T3, DPY19L1, IDUA, ZNF236, PGM2L1, MFSD2B, GFPT2, GIT2, ACTR1A, HMGCL, FBXO15

Column: Table_6.XLSX-Interaction_loss-Unnamed_3
Caption: Click here for additional data file
Genes (98): ORMDL3, CLDND1, RHOBTB3, MASP1, NEURL2, GUCD1, SMC6, SLC25A28, NFX1, KLHL38, KIAA0232, FANCE, EXOC6B, ATRN, RHOF, ADAM19, EDC3, DUSP29, HIP1, ABHD17A, JAG2, PINK1, WNT11, ARAP1, GGA3, NAXD, ZFYVE26, ERC1, CXCL12, TBC1D2B, XPC, TMEM260, RPS6KA2, SEC14L1, DPF3, SLC15A4, ARVCF, RYK, LFNG, PXDC1, CHRNA1, FAM53B, PPP2R5D, GALNT2, CYS1, RAPGEF1, MOCS1, NMT1, CHURC1, ENG, ITPKC, PECR, ADAMTS5, RIOX2, SUSD6, AGPAT2, LPIN1, H6PD, ELK4, RAB31, FBLN1, PACS2, MAPRE2, VPS26B, ILRUN, PARD3B, FECH, LASP1, NOS1, RPP30, SCARB1, IKBKB, AP5S1, ARFIP2, SMOC2, PLEKHM2, RRP7A, RTCB, RAB28, XPO6, PRPSAP1, CRISPLD2, MRPL10, PPIL2, AK1, RNF150, BPHL, SEC22C, ITGB1BP1, SCFD2, RIOK1, XPNPEP1, RXRB, DHRS7B, SMTNL1, MED22, NEDD4L, KREMEN1

Column: Table_6.XLSX-Interactions_gain-Unnamed_3
Caption: Click here for additional data file
Genes (102): GORASP1, CRYBG3, SUSD6, MAPRE2, PDCD11, SLC25A44, GPAT4, CHRNA1, ARAP1, MUL1, UQCRFS1, PDLIM7, ATP6V0B, MKRN2, ZFAND1, AJUBA, DHRS7B, MOCS1, RHOF, NFRKB, FHIP2B, PACS2, BABAM2, RXRB, ORMDL3, ILRUN, AP5S1, FTSJ3, NT5M, CYP4B1, CYB5R4, NEURL2, SLC38A7, IKBKB, PON2, CYTH3, MTIF2, UBALD1, MPP1, MASP1, ESYT2, PRRC1, TIMP3, PPT2, EIF2AK2, PINK1, LMTK2, PPP1R3B, SMOC2, RYK, ENOPH1, AGPAT2, ITPKB, POLR2C, WDR5, SMG5, SMARCD2, SCLY, JAG2, PPM1F, NFX1, CEP104, TOR1AIP1, CRISPLD2, LIMS2, XPC, STK40, CALCOCO2, RAB31, ABHD17A, DENND2A, ANO6, SLBP, HDLBP, MCM3, ACIN1, DUSP29, SUN1, SAMM50, RAB28, HMOX1, ELK4, STAT3, TADA1, RAPGEF1, NMT1, TUBGCP2, SEC14L1, ZFYVE26, CYB5R1, SLC15A4, FOXN3, AOPEP, RRP12, ZCCHC14, SERHL2, GUCD1, GGA3, KREMEN1, LASP1, TLE3, SULF1
